Source: Rummagene, which extracts columns of genes from supplementary tables. Genes are given as human symbols even where the study used another organism, and not in the table's order.

Genes (6): PDK1, PPP1R8, ZNF622, EZH2, MAP3K5, FOXM1
Column: v1.xml-Table_2-Protein

Paper: PMC13631736
